Paper: PMC5003034
Gene lists read by software from the paper's tables and supplementary files (Rummagene). Names were converted to human gene symbols, whatever the organism studied; row order is not kept.

Column: v1.xml-Table_1-Gene_Symbol
Genes (6): BST2, CA9, COXFA4L2, CP, ELF3, STC1

Column: v1.xml-Table_1-Gene_Symbol_1
Genes (6): B3GNT4, BAMBI, CCL20, CTSC, GRB7, PECAM1
